Paper: PMC9202106
Source: Rummagene, which extracts columns of genes from supplementary tables. Genes are given as human symbols even where the study used another organism, and not in the table's order.

Column: 12859_2022_4765_MOESM1_ESM.xlsx-Supp_Table_6-ABCA1
Caption: focuses on the most commonly used platform for humans, the Affymetrix GeneChip Human Genome U**1**  Additional file 1 Supplementary Tables
Genes (789): H2AX, CYP17A1, POLR3C, ATM, BPNT2, NOTCH2, KRT31, UBA1, TTR, GRIA1, PTGS2, RAB2A, ITGA11, TYROBP, NKD1, MAX, PRL, ONECUT1, TGFB1, FOSB, LRP6, CRB1, CYLD, ATP7A, DAG1, PLOD1, CDKN1B, RAC1, NEDD8, ATP6V0A2, RUNX1, PRKACA, ITGB2, HDAC3, RPS3, SOD2, TNFSF18, ASPH, RAB13, FOXD3, CYP26A1, CHEK1, HGF, SLC8A2, TGFBR1, TECR, ALDH2, CUL4A, MCL1, GRPR, UST, GTSE1, ALB, CLU, MGAT5, GNAQ, C1GALT1C1, MAP3K1, TEK, GNAI2, DCPS, ANXA1, PISD, CXCL9, TPM2, GAA, PRKN, PPP2R2B, B3GALNT1, BIN2, KEAP1, GNAI1, WNT2, HSPA1L, LPL, CDK6, NODAL, HBA1, WASL, COL1A2, CREBBP, AHCY, TRAF2, NHERF1, CRHR2, RSPO1, ASAH1, IGSF6, DKK1, GALM, BBOX1, KIF23, HDAC2, AGO2, APP, NADSYN1, SGMS1, RAB27A, NEUROG3, CUL4B, KRT40, HAP1, JUNB, HKDC1, RHOC, TSC1, MRPS10, ZNF223, AGRN, CAMK2G, ZNRF3, DEFA1, RPS6KB2, PPP3CB, ABCG8, ATOX1, CUL7, DRD1, TYK2, MYD88, GOT2, PROC, PPIA, STXBP1, STAT1, HRC, ARRB2, BCKDHA, HMGCS1, RIPK2, WIF1, UBC, BCL2L2, PTPN11, MC1R, CHRNB2, RALA, PTGR1, NMB, SNX1, SIRT3, PXN, LYN, UBE2I, CRTC2, DUOX2, NOX4, CPA1, ZNF655, AP4S1, HSPA5, ARHGAP17, PYCARD, TRIP10, CHRND, GZMB, NCOR2, CHMP5, NOP56, RFC4, CA14, CDK5R1, WASHC2A, SMO, USP9X, CLCN2, LATS1, MVD, DSP, ATG9A, EZR, UBQLN1, RNF43, CDC27, PLOD2, CYP1A1, TUBB2A, PSMC6, KLC1, MAML1, ABCC1, ERBB4, HDAC6, XPO1, PRDX2, FKBP4, BABAM2, NUPR1, PNLIP, ATP2B2, NMBR, FXR2, HNRNPK, TPO, NRP1, PTEN, BMP1, CERS6, ATP6AP2, GTF2I, CHD4, IGFBP3, PPARGC1A, NLRP3, DLST, IGF1R, HLA-DPA1, RUNX1T1, MPDZ, TCF4, PCBD1, ASIC2, NOTCH3, ARRB1, LMNA, HBB, BAG3, SUFU, CTSD, MAPK3, NLRP12, PSMC3, HAAO, UBE2B, VSIG4, RIPK1, LIPE, BUD31, BCL2, KIF16B, CARD8, ACTG1, FCF1, FGFR3, GNAO1, CASP2, MDM2, JAK1, HIPK3, BAK1, CCR2, NDUFS4, CASP7, STX11, H2BC8, PMAIP1, CUL1, ZNF225, CCNG1, HLA-DQA1, ST3GAL2, ASPA, PYY, PDIA4, CRK, VCP, NAGLU, SOX7, KHK, SMAD7, TNXB, MAPK8, IMMT, PSME3, BCL2L1, MYH8, CDK2, CYP19A1, CXCL12, MAP3K14, EIF4EBP1, PRNP, ATP12A, APOC1, CACNA1A, WNT11, PRMT5, KCNA4, RAC2, KCNJ10, CLK1, FADS1, GRB2, CDC37, GNB1, WNT1, NAPRT, FOS, HSD17B12, YY1, SSX2IP, ATG101, MTHFD2L, APOBEC3F, SRP19, ITGB8, HNMT, NLRP4, JAK2, PPP2CA, PLOD3, IL1RAP, TGFB2, ARG1, DLG4, COQ2, GABARAPL2, CHKA, SOX2, TRAK2, RAD51, EGFR, C4A, CISH, RACK1, CDC25A, CORT, RIGI, KIF3A, IRAK4, CH25H, MEF2C, LILRB3, WDR82, SMAD5, MGAT4C, FYN, CTNNB1, IPPK, USP25, HBEGF, CTBP2, GPX3, CDK1, GPC4, GNG5, TRAF3, STMN1, HDAC5, SLC2A4, UCHL5, TUBB6, TUBB8, HTT, MRAP, CDH5, CDC23, CTRB2, MYB, TRAF5, TP53, CD79A, BID, RALB, SEC62, HMBS, WT1, UGGT1, NFATC2, SSTR3, PLXND1, TICAM1, RASSF1, PDX1, PCNA, CXCL8, COL9A1, S1PR1, KISS1R, APOE, SELPLG, RELA, TP53BP1, AK2, DNM2, KCNIP3, NFKB2, ALDH3A2, JAK3, FN1, SELENOS, MAPK6, EXTL3, BATF, ZNF169, CASP8, BLM, REC8, GTF2B, GBP2, LRP5, SLC27A3, RAG1, RAB3A, TH, TOB1, HLA-C, SQSTM1, NDUFS1, KNG1, RPE65, CHRNA1, GUSB, CPSF7, SDHA, TGFB3, GCK, CREB1, CKAP4, VAMP2, DLD, SOCS3, ST3GAL1, GPHN, DHFR2, PTPN6, CASP3, CDKN2A, CNR1, PKP4, CUBN, PKN1, MECP2, CFB, IGF1, CBY1, SELP, CDK4, TNFSF11, KCNMB1, PDIA3, CAMKMT, PIPOX, TUBG1, TRHR, CERK, IRF3, RBM22, PPARG, VPS4B, MASP1, PTK2, TNNC1, SNAP25, PIK3R1, F13B, GSK3B, VEGFA, AGT, IL36R, PEX5, PHKA2, SCN1B, DNAJC5, JUN, MAP2K7, VAPB, PPM1A, KIFAP3, CAD, LCAT, LYZ, RPL30, MAP3K7, TLR4, SMARCAD1, CUL3, DNAJC7, XIAP, CDCA5, RANBP2, RAP1A, KDM1A, DVL2, CTSG, PIN1, CALCOCO2, DNMT1, YWHAQ, P4HB, NOTCH1, WWC1, NMU, SRM, CD44, COL5A1, GRAP2, CHDH, PKD1L3, DVL3, RUNX2, HMGB1, ITGA4, TLR2, TGFBR3, GUCY2D, MAPK8IP2, BDKRB2, APC2, ATP1B2, GNA15, TCP1, C1GALT1, POMC, CHST6, NXF1, MAPRE1, PHYH, NFKB1, SNX2, GNG10, TELO2, HS3ST3B1, CD6, CASP1, NFX1, IKBKB, PF4, WWP2, PPP2R5D, HK1, ABL1, HTN3, TRAF1, DSPP, TPSB2, GYG2, KRAS, FDFT1, IL10, CSNK1G3, VANGL2, KDR, BAX, CDC20, SPOPL, RFK, ESPL1, TP53BP2, MRPL12, GNA11, CDC25B, RPL36AL, NFKBIA, GLP1R, CCND1, SPTBN1, NAGA, SLC6A4, ACTB, ALDH1B1, RHO, HLX, GMPPA, FOXO1, NKX2-5, SUV39H1, SHMT2, GALNS, SULT2B1, FBL, GNPAT, ARF1, SYK, AKT1, LIAS, POLR2E, IRF6, CDKN1A, SPTAN1, STIM1, NRF1, ZNF561, CBLIF, CRP, IDH3B, TUBB4A, FDPS, GNG7, CTNNA3, GNAS, PNP, GALNT1, CORO1A, CTH, C5, PPP2R1B, SREBF1, ERBB3, MMP1, MYL2, ENPP6, PPP1CC, FCER1G, PTDSS1, FUS, CYP2S1, CALML3, ATP6V0C, COL2A1, SERPINE1, ABHD6, SMC1A, MYLK, TEC, PRDX6, MESP2, AIM2, ATR, ENOPH1, RASSF5, NLRP2, CHRNA9, PLCL1, APC, TNFRSF4, SMAD4, PEX14, CUL5, BNIP3, NSF, SEMA7A, SFTPA1, TACR1, CEBPA, IL18, ATG5, STS, PILRA, SOAT1, STX10, TRIM63, RYK, EIF3E, PEX19, UBE2N, EVC2, CD79B, TRIM25, CASP9, VANGL1, CALR, CACNG5, GRIK1, NCK2, IKBKG, MAPK10, FGFR4, LTF, MTR, PLAU, CRHR1, RAD21, GPR156, AURKB, GIP, AURKA, RBPJ, COX4I1, CTTN, SIN3A, CD244, LPAR1, ZNF324B, E2F1, STX4, NOTCH4, HDAC1, SUV39H2, ITGAX, HBA2, ROBO1, HEXD, KLRK1, TCF3, SSH1, PTPN5, UTP18, ATP5PO, FZD1, NDUFB3, MAS1, RHOA, FREM2, CACNA2D2, GNAI3, TRDN, SLC22A5, CD84, WASHC1, SH3GL1, FABP4, EEF1A2, GNG13, THOC1, SLC4A2, UBE2D2, POP4, GSTO1, TCF7L2, LSM4, PARK7, INPP4B, NME7, GNA14, COXFA4, MYC, APPL1, PPARGC1B, ATP1A2, BPTF, C3, CD2, BCL2L11, THPO, BRCA2, SOX10, KIR2DS2, ZNF212, SERPINA5, ZNF221, PI4K2A, CHST10, TGM1, CSTF2T, NR4A1, LMX1B, UBE2A, AIFM1, RAB11FIP3, TTN, KPNA5, NF2, GNAL, NOP10, HSD17B10, PARP1, YWHAB, TRAF6, TAC1, NSD1, LHB, DVL1, APOA1, LRP1, INSR, MAP3K20, WNT6, GNRH1, CDK11A, LIG3, CREB3, CCL8, TNFSF8, HDAC8, DLG1, CLN3, RPS14, ADRB1, SLC12A5, FHL1, NCOA1, MCM2, TAB2, NCOR1, ALAS1, ACLY, SRP72, PICK1, GRHPR, TNFRSF18, F13A1, FKTN, FSHR, VAV2, APOB, CDC42, HLA-G, F8, PDCD1, VDAC3, MTNR1A, ERBB2, KCNQ3, PNPLA2, ARF6, STAT3, CTRB1, NME2

Column: 12859_2022_4765_MOESM1_ESM.xlsx-Supp_Table_7-A
Caption: focuses on the most commonly used platform for humans, the Affymetrix GeneChip Human Genome U**1**  Additional file 1 Supplementary Tables
Genes (20): SGTB, RNF38, CCDC152, ZC3H7B, SCOC, COX6B1, TMEM126A, TPI1, CDK13, VTA1, FBXW12, NCKAP1L, EPS15, NLN, ERLEC1, PPP3CB, ABHD10, COPS5, MZT2B, NDUFAB1

Column: 12859_2022_4765_MOESM1_ESM.xlsx-Supp_Table_7-Unnamed_2
Caption: focuses on the most commonly used platform for humans, the Affymetrix GeneChip Human Genome U**1**  Additional file 1 Supplementary Tables
Genes (286): CCT6A, CSTF3, SARS1, CHCHD2, SCRN3, DHPS, PSMD8, CCT4, METAP1, TEX10, SDHB, NDUFA13, LRRC40, USO1, MRPL50, GTF3C6, NSMCE4A, MIA3, CD55, NOP16, NUDT5, CMC1, MRPL13, NAE1, RARS1, MYDGF, CHCHD3, MDH1, PSMB6, CLN5, HSPA9, TOGARAM1, TPRKB, NHLRC2, UBE3A, COG6, DDX1, MTREX, DNAJC10, LARP4, SNRPD1, TERF1, PTBP1, MICU2, FERRY3, TMEM167A, ARL1, CPSF3, NDUFAB1, PDLIM2, MZT2B, POLR1B, TMX2, COX16, CIAO2A, CACYBP, ADO, C19orf53, MRPS18B, PSMD14, PPP1R21, NAA16, HACD3, THUMPD1, FAM204A, ADSL, DIMT1, LRR1, PSMA4, GOT2, MRPL15, MRPL36, MRPL30, ZNF146, EPN1, TMEM223, DNPH1, AP1S2, FIBP, ACADM, GEMIN6, CLPX, ZBTB41, DNAJA3, TUBA1C, SMIM15, BCS1L, CKAP2, RPP30, PSMG1, SEPHS1, PHF20L1, MIS18A, COPS4, RUVBL2, COX6B1, EBAG9, FAM216A, PDS5A, FBL, HLA-DMA, EIF6, PACC1, NCOA2, NAT10, RPF1, MRPL23, NUDCD2, APIP, HLA-C, SEC13, VDAC2, RPL23A, IDH3A, ZNHIT3, UBR7, LSM10, GDPD1, HAUS1, BOLA3, PMVK, RPF2, NPM1, ORC2, PPT1, WBP1L, PPIL1, TRMT10C, YIPF5, VRK1, MTIF2, POLR2H, TXNDC15, TUBA1B, HNRNPAB, MAK16, SKP2, TCEAL1, CDC123, MRPS12, PHB2, GEMIN2, PCYOX1, SMC2, MRPL58, SLC25A6, PRDX5, NACC1, MRPL3, ATP5MG, TCF3, WDR3, EXOSC8, TOMM5, PDHB, PSMB3, SNRPD2, ANGEL2, PDZD11, NHP2, EIF3G, ANAPC10, TRIM27, YPEL3, CCDC82, DUS4L, MTMR12, HNRNPR, CSNK2B, ZCCHC9, PRMT3, MYO5A, CFAP20, DRG1, TSN, FAM3C, VKORC1L1, TRMT5, FBXW12, CSE1L, UQCRC1, ASAH1, NUP107, ATPAF1, NUDT21, UTP18, CD46, OAS3, CCT7, PPCS, HADH, BLTP1, NDUFA9, SKIC8, PPIH, TIMM21, GAR1, ARMC1, ATF1, PPP2R5C, KLHL42, CASP8AP2, RRM1, GTF2H5, MSANTD4, SSB, COA4, NDUFA2, PSMC2, DDX46, SERBP1, DTYMK, KARS1, NIF3L1, GLO1, ENY2, MTRES1, ARPC1B, DAP3, SLC25A5, PSMA1, NOLC1, TRIP11, NAA20, MRPL46, ABCB7, RFC2, DCTN3, GGCT, SNRPD3, FAU, PFDN4, MRPL19, TOMM70, GFM1, PAFAH1B1, ZNF623, PHYH, LIN52, RPL19, DCXR, MRPS17, GPN1, POLE3, MRPS9, ZNF25, RPS7, WWP1, UQCRFS1, BET1, MRPL20, KIF2A, ATP5PF, CMTR2, ORC5, RRP15, OTUD6B, RPL32, NUP37, G3BP1, ADH5, GCLC, C1QBP, HSPE1, MSH2, MRPL16, NUP93, MRPS35, PUS7, TMEM14C, ASCC3, KLHL20, TSEN15, SMARCA5, DMAC2, ATP11C, REXO2, PNPT1, THUMPD3, SAP30L, ARL6IP4, DUT, RPS12, ICMT, RTCB, SMC6

Column: 12859_2022_4765_MOESM1_ESM.xlsx-Supp_Table_7-Unnamed_4
Caption: focuses on the most commonly used platform for humans, the Affymetrix GeneChip Human Genome U**1**  Additional file 1 Supplementary Tables
Genes (179): DPH3, UCHL3, TOP2A, IRX3, DHX33, CALU, CD320, ITM2B, CIAO2B, UCP2, PGGT1B, STOM, NDUFAF6, DUT, SLF1, ZMYM2, DPP8, KIF15, EIF1AX, PARVB, ITGAE, TXNRD1, NFIB, LNPK, ARL6IP6, MYADM, DCAF13, WDR3, AP1S2, SRPK1, SMNDC1, CYB5R4, SPG11, CCNH, RRP15, NUB1, ZNF709, KLHL5, LDLR, KLHL24, MCM2, TRIM24, MBTPS2, SF3A3, SPDL1, SNX13, C1QBP, DENND4C, ARMCX3, MICAL2, FIGNL1, REXO2, HLA-A, AHSA1, PAFAH1B3, PSAP, DEPDC1, CAV1, ASPH, TRIM27, NLN, PSMD12, UGCG, NUDCD1, TMT1A, MRPL16, RAB3IP, PAPSS2, TEAD1, ACOT9, SLC25A32, SLC35G2, HMGB3, DNAJC15, IFT25, PHLDA1, VANGL1, G3BP1, KIF23, CLPX, ABCA1, DCUN1D5, ZSWIM7, HEXB, PTPN12, ZNF367, CCNY, NDUFA12, CDKN3, G6PD, ASXL1, PHB1, PLIN2, RER1, DDX46, TRA2A, MAPKAP1, THAP12, GOSR2, GON7, NAA20, SPAG1, ATP13A3, GPD2, SNX6, SH3GLB1, APH1B, PSPH, PTGR1, PAICS, SLC16A1, JUN, NABP1, CRIM1, DIAPH3, IAH1, GTPBP4, C18orf54, DYNC2I2, GLRX3, HELLS, RPL7L1, MYOF, RPP40, CENPF, PDCD10, HMGN1, RFT1, UTP25, ROBO1, PCGF5, SEC61A1, TMEM256, HYI, CBX5, VPS50, CRIPT, G2E3, CNN3, PFKP, DMXL1, BUB3, MED30, RIOK1, RNF130, MRPL3, NOL7, ANKRD10, SEC23IP, NAA15, GOLIM4, PDLIM5, PSMB5, DYNLT2B, HLA-G, TUBB6, LRP8, LMBRD1, CSNK1D, UBE2M, E2F6, BBIP1, HAUS1, TERF1, NMI, NME3, ASRGL1, TSLIG1, SLC35B4, CLCC1, TFDP1, SAPCD2, ADSL, KANK1, RSL1D1, TMEM107, MCTS1, AGPS, PSMC3IP
